Source: Rummagene, which extracts columns of genes from supplementary tables. Genes are given as human symbols even where the study used another organism, and not in the table's order.

Genes (10): BAZ1B, EHMT1, JARID2, DNMT3B, CHD7, DNMT3A, NSD2, KDM6A, HDAC3, KMT2D
Column: fcell-09-678954.nxml--Gene_name
Caption: We summarize the major genes discussed above in **Table 1**  A summary of epigenetic regulators of cardiac neural crest cells (cNCCs)BRG1, AR1D1ACHD7BAZ1BKMT2DKDM6AEHMT1JMJWHSC1HDAC3DNMT3ADNMT3BFOLR1, RFC1

Paper: PMC8097001
